Paper: PMC8194944
Gene lists read by software from the paper's tables and supplementary files (Rummagene). Names were converted to human gene symbols, whatever the organism studied; row order is not kept.

Column: FSN3-9-3100.nxml--Unnamed_0
Caption: The cookies scored differently and significantly in terms of sensory evaluation (Table **6**)  Mean scores for the sensory properties of cookies enriched by L. citriodora essential oil and powdersTreatmentF1F2F3F4F5F6F7F8
Genes (6): F2 F3 F7 F5 ATP5PF F8
